Gene lists read by software from the paper's tables and supplementary files (Rummagene). Names were converted to human gene symbols, whatever the organism studied; row order is not kept.

Genes (205): ABCC6, ADAMTS5, ADGRE3, AIM2, ANKRD22, ANKRD28, APOBEC3A, APOL2, APOL3, APOL4, APOL6, ARID5B, ARL4C, ATF3, BATF2, BHLHE40, BMAL2, BTG2, C1QA, C1QB, CACNB4, CALHM6, CASP5, CASS4, CCL3, CCL3L3, CD200R1, CD38, CD40, CD83, CDKN1C, CDKN2B, CLIC2, CMPK2, CPAMD8, CRIP1, CSRNP1, CTSL, CUL1, CXCL10, CXCL2, CXCL8, CXXC5, DDIT3, DDX60, DEFA3, DRC8, DUSP1, DUSP2, EEPD1, EGR2, EMP1, ENPP4, EPSTI1, EREG, FBXO6, FCER1A, FCGR1A, FCGR3A, FMNL2, FOS, FOSB, FRMD3, G0S2, GABARAPL1, GAS6, GBP1, GBP2, GBP3, GBP4, GBP5, GCH1, GPR183, GUCY1A1, HBB, HBEGF, HCAR2, HCAR3, HEG1, HERC5, IER2, IFI35, IFI44, IFI44L, IFI6, IFIH1, IFIT1, IFIT2, IFIT3, IFIT5, IFITM3, IL1B, IL1R1, IRF1, ISG15, ISG20, JCHAIN, JUN, JUNB, JUND, KLF4, KLF6, LAMB2, LAP3, LDLR, LGALS3BP, LIMK2, LMNA, LRRCC1, LTF, LY6E, MAFF, MARCO, MSR1, MT2A, MX1, MYOF, NCOA7, NEDD4L, NEXN, NFKBID, NFKBIZ, NR4A1, NR4A2, NRG1, OAS2, OAS3, OASL, OLIG1, OLR1, OPTN, OSM, OTUD1, P2RY12, PARP14, PARP9, PDE7B, PGAP1, PHACTR1, PI4K2B, PIM1, PLAAT4, PLAC8, PLEKHG2, PLK2, PLK3, PPM1H, PPP1R15A, PRDM1, PROK2, PSMA4, PSMB9, PSME2, PSTPIP2, PTCH2, PTGS2, RABGEF1, RASGEF1B, RBKS, RGCC, RGS1, RIGI, RSAD2, RTP4, SAMD4A, SAMD9, SAMD9L, SCML1, SECTM1, SERPINB2, SGK1, SHROOM1, SIGLEC1, SLAMF7, SLAMF8, SLC39A8, SLC6A12, SLFN5, SPDYA, STAT1, STOM, SYNE2, TAMALIN, TAP1, TAP2, TC2N, TEDC1, THBS1, TIFA, TMEM107, TNFSF10, TP53INP2, TREM1, TRIB1, TRIM22, TRIM69, UBE2L6, VAMP5, VRK2, WARS1, XAF1, YBX3, ZBP1, ZFP36, ZNF331
Column: Table_2.XLSX-DE_Genes_RNA-feature_id
Caption: List of Differentially Expressed Genes across RNA-seq Samples  Click here for additional data file

Genes (205): ABCC6, ADAMTS5, ADGRE3, AIM2, ANKRD22, ANKRD28, APOBEC3A, APOL2, APOL3, APOL4, APOL6, ARID5B, ARL4C, ATF3, BATF2, BHLHE40, BMAL2, BTG2, C1QA, C1QB, CACNB4, CALHM6, CASP5, CASS4, CCL3, CCL3L1, CD200R1, CD38, CD40, CD83, CDKN1C, CDKN2B, CLIC2, CMPK2, CPAMD8, CRIP1, CSRNP1, CTSL, CUL1, CXCL10, CXCL2, CXCL8, CXXC5, DDIT3, DDX60, DEFA3, DRC8, DUSP1, DUSP2, EEPD1, EGR2, EMP1, ENPP4, EPSTI1, EREG, FBXO6, FCER1A, FCGR1A, FCGR3A, FMNL2, FOS, FOSB, FRMD3, G0S2, GABARAPL1, GAS6, GBP1, GBP2, GBP3, GBP4, GBP5, GCH1, GPR183, GUCY1A1, HBB, HBEGF, HCAR2, HCAR3, HEG1, HERC5, IER2, IFI35, IFI44, IFI44L, IFI6, IFIH1, IFIT1, IFIT2, IFIT3, IFIT5, IFITM3, IL1B, IL1R1, IRF1, ISG15, ISG20, JCHAIN, JUN, JUNB, JUND, KLF4, KLF6, LAMB2, LAP3, LDLR, LGALS3BP, LIMK2, LMNA, LRRCC1, LTF, LY6E, MAFF, MARCO, MSR1, MT2A, MX1, MYOF, NCOA7, NEDD4L, NEXN, NFKBID, NFKBIZ, NR4A1, NR4A2, NRG1, OAS2, OAS3, OASL, OLIG1, OLR1, OPTN, OSM, OTUD1, P2RY12, PARP14, PARP9, PDE7B, PGAP1, PHACTR1, PI4K2B, PIM1, PLAAT4, PLAC8, PLEKHG2, PLK2, PLK3, PPM1H, PPP1R15A, PRDM1, PROK2, PSMA4, PSMB9, PSME2, PSTPIP2, PTCH2, PTGS2, RABGEF1, RASGEF1B, RBKS, RGCC, RGS1, RIGI, RSAD2, RTP4, SAMD4A, SAMD9, SAMD9L, SCML1, SECTM1, SERPINB2, SGK1, SHROOM1, SIGLEC1, SLAMF7, SLAMF8, SLC39A8, SLC6A12, SLFN5, SPDYA, STAT1, STOM, SYNE2, TAMALIN, TAP1, TAP2, TC2N, TEDC1, THBS1, TIFA, TMEM107, TNFSF10, TP53INP2, TREM1, TRIB1, TRIM22, TRIM69, UBE2L6, VAMP5, VRK2, WARS1, XAF1, YBX3, ZBP1, ZFP36, ZNF331
Column: Table_2.XLSX-DE_Genes_RNA-GeneID
Caption: List of Differentially Expressed Genes across RNA-seq Samples  Click here for additional data file

Paper: PMC7726436
